Paper: PMC5533291
Gene lists read by software from the paper's tables and supplementary files (Rummagene). Names were converted to human gene symbols, whatever the organism studied; row order is not kept.

Column: v1.xml-Table_2-TNL_vs_TL
Genes (7): CCL2, CCL20, CCL7, CCL8, IL17C, IL1B, TNF

Column: v1.xml-Table_2-Unnamed_3
Genes (8): CCL20, CXCL1, CXCL3, CXCL5, CXCL6, IL17C, IL1B, TNF
